Paper: PMC12167932 (part 1 of 6)
Source: Rummagene, which extracts columns of genes from supplementary tables. Genes are given as human symbols even where the study used another organism, and not in the table's order.

Column: can-24-3023_supplementary_table_4_suppst4.xlsx-S4A-Ensembl
Genes (1052): PIGR, RPL22L1, NOSIP, FERMT2, GPHRA, ARID5B, PSPH, TTYH1, TK1, MAP7, COPA, ANKFY1, RUNX1, LIMS2, TMEM204, MAOA, NTF4, FDPS, PDZD11, ACOX1, MUC19, ZWINT, STAC2, ALB, NME1, RPL12, PRR5L, PPP2R2B, FAM50A, ARHGAP11A, LAMA1, KRT14, EIF4EBP3, TMEM167A, EVA1C, STMN1, SLFN12L, NDUFA1, AKT1S1, CDCA8, EIF3F, GLS, UCHL5, FNDC3B, ADAMTS10, ETS1, CFAP144, RNF145, H1-2, PRF1, DDR2, LOC441239, ERMP1, C8orf88, TSEN34, GNG2, LRRN3, PRDM1, PGD, KIAA1549L, RAD54B, BOLA2B, HAGH, NRG1, CXCL3, CHST9, INSYN2B, TBL2, SMC5, RGN, GBGT1, RAB5IF, NEURL3, TMED4, MRPL58, H2BC12, RPA3, FGF2, WDR24, KIF4A, H2BK1, PPID, ATPSCKMT, LRP1, RAD51D, PDE4C, FIBIN, TAF1D, GPR12, CCDC170, CCND2, CACYBP, POLQ, CRYAB, C16orf86, LMOD1, TARS2, CUX2, NAALADL1, ICAM5, CLCA4, SOX8, TVP23C, ATP5PD, ISLR, TNFRSF10D, NTMT1, NDUFS6, TESC, DERL1, KIF20A, PRR11, LGALS9, SLC25A44, DGKI, AJM1, MT1X, CYP4F22, UBE2A, COASY, FAM162A, SPAG5, CRYBG3, TMPRSS2, HOXA5, ABCA6, CCNB1, HOXA1, TP63, H4C8, CXCL16, CXCL2, LAMA3, TIMM29, ESPL1, IL22RA2, ATP6AP2, ZNF443, COX17, ANKRD35, MYOM2, BOC, TMEM213, STX6, EFNA2, FHL1, GNB1, CA3, ARL1, CLDN8, PHYHIP, OFD1, BTF3L4, SLC4A7, E2F1, TMEM232, NGFR, XCL2, EMILIN3, MBOAT7, TICRR, NSG1, AK5, TSEN54, WDR86, ADAM33, MSRB3, RPL26, DYNLT2B, SLC5A1, DAB2IP, ANTXR1, NFATC2, NDN, DENND2B, MXD3, FZD1, PRG2, STAT5A, ATP6V0A1, FZD8, PTN, PABIR2, EIF3D, RHOJ, BATF3, TRIM29, PSMD11, KCNK5, UBE2V2, PPM1M, FLT3LG, TMEM63B, PPP3CA, DIO2, DOC2A, PRUNE1, TNF, RPS4X, TTK, JCHAIN, CIRBP, SPINT2, AQP5, WIF1, IL11RA, MRPS15, TPRG1L, PRELP, NALCN, MMP7, RAB2A, TF, NUP85, RRP36, ZIM2, BCL2L2, LASP1, SKA2, ZNF687, MSRA, SAA4, UBE2T, YBX3, KLK1, RPL10A, ATM, COL17A1, G0S2, RPL4, LSS, GNB5, LAMC2, CCDC89, LATS2, GDF9, DNAJC5, CLSTN2, ZMYND15, SAA1, PHB2, HOXA3, CDC45, TRIM37, COL4A2, PDE6B, RIMS2, TACC3, CACHD1, CHTOP, PIWIL4, TMEM183A, VBP1, MAGOHB, ST8SIA1, EFEMP2, LTBP2, KATNAL1, NKIRAS2, PAK3, ZBTB20, LRCH1, NEFM, SHARPIN, CSRP1, ALPL, EBP, UTRN, LPP, LSM4, CAVIN1, ARF3, RAI2, PALLD, KIFC1, NT5E, CCNF, CISD3, IRX1, DLGAP5, GFPT1, TCF7L1, DEPDC1, RPS5, EREG, CHD9, GPM6B, PPP2R5A, COPZ1, PGGHG, ST3GAL6, NEK2, PDIA4, TAF4B, FCGBP, NOC2L, SPC24, EYA2, ZNF202, MT2A, RAD51AP1, CRACR2A, ACADVL, MPZL2, PFDN6, BICD1, DKK3, TNS2, PTPN22, VGF, ABCA10, PNMA8B, BCAP31, PNPLA7, SEMA6A, NUF2, ROR2, MCM6, RPL13, TDRP, PPP4C, APOL3, TRIM9, COL23A1, CYC1, POU3F1, FAM43A, MYLK, ADRB2, MYO9A, MRPL55, NPM2, RAD1, RUBCNL, ATP6V0B, ZBTB44, CACNA1C, SPRY2, APCDD1L, SYNE1, SOX10, KIT, BRIP1, STMP1, CENPF, MCC, PTHLH, SLC2A4, ABCG2, KCNMB1, DSG3, CDK6, PLEKHG2, CXCL13, COL8A2, NUP35, PTK2, IGF2BP2, RER1, MTFR1, RBMS3, IGF1R, PRR16, ZNF706, SOSTDC1, ID4, MYH11, SLC25A37, MAP2K6, SLC7A1, CSE1L, ADSS2, KRT6B, LY75, POLR3K, AURKAIP1, CAPZB, TPX2, DLG4, HMMR, BMAL1, KCTD14, C18orf32, DBNDD2, ZNF608, SEPTIN4, DONSON, CDC42, KLHL21, NRXN1, DPY30, PTPRZ1, ARF1, TNFSF12, ASPM, RPS27A, PDE1C, EIF3L, IGFLR1, SDHD, HMGN1, RCAN1, GYPC, CRABP1, LGALS4, RBP7, DMTN, HMGCS1, HSD17B7, LTAP1, MIA, AKNA, C3orf18, SLC16A11, MELTF, CCN6, ORC6, LAMTOR2, RNPEP, MED25, C1RL, OSR1, MICAL3, LYPLA2, MRPS34, HTR2A, CTNNBIP1, RNF186, ZNF521, TFEB, MED18, LGR6, SIK3, PEX19, LLGL2, TLR2, NDUFAF6, CIMAP1B, ALDOC, P3H2, MRPL41, LIF, BUB1, CENPI, FAT2, KIRREL1, H2BC4, CHST2, NCMAP, CERS2, KDELR1, MAGEA4, RABL6, MUSTN1, SNCA, VTN, MUC4, MT1M, CMTM7, TPM1, RAPGEF1, DPY19L1, GLIS3, HS3ST4, DOK5, RIPK3, RPL21, PNKP, FAM76B, SLC52A2, MLX, ITGA10, RBM7, CLPTM1L, YWHAZ, PDXP, PSMD10, YKT6, ACCS, CHST3, SLC27A1, KIF22, SRPX, GMPR, SLC28A3, ALKAL2, NDUFB3, IFI27L2, NECAB3, SH3D19, KIF7, ERICH5, COPG1, NDRG2, KCNAB1, KNSTRN, VSTM2L, ZBTB16, CARD6, MYL9, LRCOL1, ICAM4, HOXA7, RIPOR2, PIR, NXF1, CDKN3, IKZF4, H2AC6, YIPF3, MSMO1, FOLR1, ERCC6L2, FDCSP, PPIA, TSNAX, PDGFRA, SLC35A2, LRRK1, SCML4, PSMB3, TGFBR2, PCDHB4, TSLIG1, CCDC112, SAMD4A, IFNAR2, GPAT2, XDH, ST6GALNAC5, UBXN1, ARHGAP26, ENSA, REM1, TMEM158, VLDLR, CNN1, RFX1, RPS6KA3, AQP1, KCNE1, H3-3A, CA4, FSCN1, CAMK1, PCSK1N, WIPF3, EMP1, PCSK7, ADIPOR1, HSD17B6, SLC39A8, RNF187, EDN1, GLRX2, GABRB3, RCSD1, C11orf52, TRPV1, LRP6, SAA2, ZNF853, TLR4, ATAD3B, PGR, ANLN, SPARCL1, ZEB2, C5orf22, SGK1, DTL, MYBPC1, SPON1, CDC6, TTC23, DDX10, GRAMD2A, PLA2R1, PLSCR4, ZNF385C, XPO1, H2AZ2, PLEKHA4, ROPN1B, APCDD1, NSD2, SPHKAP, RPS9, LRP11, NFIB, SLC25A27, AURKB, TTN, ATP10A, ZNF428, PLEKHH2, ADAMTS5, APBB1, UBE2M, ALDOA, SPMIP8, CENPS, XRCC2, LYN, ABCA5, NOP53, HOXA6, NTRK2, CHRNA10, RPH3AL, PTX3, MRAS, NCALD, STAT5B, MCAM, MAD2L1, PPP1R37, TRIP13, LAYN, LAG3, CPSF7, LSP1, C1QTNF4, OXTR, USP44, DMD, MCTP2, FNDC4, ADAM28, LGALS2, NTRK3, CCNA2, RABEP2, HEY2, ELF5, UGT8, FAS, TP53I3, FGFBP1, CETN2, C1orf35, CLDN11, ARHGEF40, NLE1, CAV2, BBOX1, BCL2L10, KLHL29, JTB, UBE2Z, AMIGO2, CNTNAP3B, FAM20A, MKNK1, CDKN2A, PINLYP, DTNB, CCDC88B, ZNF660, TRIM22, PLOD2, ROBO3, TSHZ2, ATP1A2, SDC2, FIRRM, C11orf91, ZNF334, CHRNA7, TAGLN, STAT3, FGF10, EOGT, LAGE3, SLFN12, APOL4, SEMA4A, TNFSF11, ACSL4, TGFB1I1, SNORC, TMED6, SEC61G, EVA1A, MSN, PPM1F, DYNLRB1, GLB1L2, RNF146, EGFLAM, BACH2, RNF150, ZDHHC2, CCL3, PDE11A, TMEM220, DARS1, CRHR1, POPDC1, TMEM71, ZNF728, MCUR1, ZFHX4, CX3CL1, CENPU, CYB5R1, PCDH9, SCPEP1, RASSF4, TM4SF18, EFNB3, H4C14, RGS2, FABP4, STEAP2, DENND2C, XCL1, TMEM216, MTERF3, PIK3C2B, MAL, OGFRL1, GRP, COX7B, KANK1, SNAI2, TPM3, MRPL20, BEGAIN, FTO, TECPR2, ALPK2, GPRC5B, CCDC82, PLXDC1, MFGE8, PER2, SLC6A14, COPE, PTPN14, TBC1D20, MAN2C1, HAPLN3, TRABD2B, PRKCA, NXPE3, RPL18A, RPL29, TANK, CAPS, TMEM106B, IER3IP1, ABCA8, PHLDB1, GDI1, B3GLCT, RUNX3, CELF2, BHLHE41, CDC20, C6orf15, AKAP19, N4BP2L1, C1orf50, CEP85, ENTREP1, CDCA3, LOXL4, FAM181B, AZIN2, SLC50A1, MBP, PCDHB6, CHRM3, SNF8, HOMER2, KCNC3, ACBD4, RASL12, BROX, DLC1, NKAPD1, SRP9, CLDN10, PODXL, RNF128, FKRP, ECRG4, SERPING1, UBE2J2, TTC22, CHIC2, ARL4C, ZNF707, SFRP1, LYSMD4, RPS23, MPHOSPH9, HSPB2, ASB15, NOC3L, SORBS1, CAPN11, ACSL5, RABIF, ISM1, DNAAF9, BDH2, SYNM, STARD13, SACS, CALD1, PROS1, NTF3, MTBP, GPT2, KCNJ16, ECT2, METTL16, IL27RA, SCG5, WSB1, PLAT, H2AZ1, GRAMD2B, KBTBD8, PLD2, MICOS10, UBAP2L, CLN3, ZNF215, SCRG1, CSF1, CCNB1IP1, ITPRIPL1, CCL4, GRAMD1C, RAG1, RPS3, ASGR1, MSANTD4, BCR, RPS7, ACTA2, HM13, ZNF250, ARID5A, HMGCLL1, TNFAIP8, MORF4L2, CRIM1, GLO1, HLF, TLR3, ZNF469, C3, TGM5, FAM199X, NFRKB, GLT8D2, RAD23B, ASF1B, PLB1, ATP13A4, H3C7, KRT15, S100B, TSLP, PRDX1, CIC, YIPF6, LDLRAP1, SAE1, B3GAT1, WLS, DCX, DPYD, JAM3, CCDC8, PRSS12, FHL3, CHD9NB, CTNNB1, ETV6, IL33, ITIH5, SGO1, PALM2AKAP2, CBX3, INO80, ITGA11, SAMD5, CALM3, MARCKSL1, ACTR1B, SPATA18, ISOC2, FOXD1, ZFAND3, ATP5IF1, FAU, RPL17, NCAM1, COL27A1, H2BC11, TNS1, RPS25, RPL41, MAML2, DIXDC1, TGM1, NRDC, DDX21, TWNK, COX7A1, EDN3, AASS, RPS13, CPNE3, NNMT, ARL8A, SANBR, ATP1B2, GNG7, LAMB3, CNOT6, AKAP1, PODNL1, RPL34, RPL6, CKMT2, SIRPA, MRTFA, TOB1, POLR2K, INAFM2, FUT4, PCSK6, WWTR1, FGB, ACADS, SMIM10, SLC39A14, HMGCR, CSRNP3, MATK, ACTG2, KCNH8, LYRM9, ADAMTS8, NEXN, MICU3, NSDHL, DENND5A, GPI, BEND5, EXTL1, MRPL13, MRPS7, FRZB, HYLS1, SLC4A1, TCEAL7, PAFAH1B3, BIRC5, LRP5, RPL3, NLRX1, THYN1, CFAP68, TONSL, STC2, NR3C1, ESCO2, ESRP1, TAGAP, CHI3L1, PSRC1, RAB3B, TDO2, CYYR1, GFPT2, LAMA2, CAPN3, LAMTOR5, FES, H3C10, HOXA4, ZNF623, KIF2C, EPHX1, ANGPTL4, NFATC1, VIM, GHDC, HPS5, ICMT, ADRA2A, CHMP2A, VPS51, GPX4, GRB14, RPL5, HSPG2, OR2B6, ADGRE5, KMT2A, RPL32, ITM2C, PDPN, FANCI, TRIM72, DVL3, APOBEC3C, CD40, SLC22A17, SLC26A3, CAPN6, RPUSD4, SOBP, CEACAM19, CCL28, NDUFB2, SLC13A2, CHCHD1, SLC16A12, SLFN13, HMGN2, EEF1B2, MAPKBP1, C17orf113, PYGM, UBL5, TPM2, DCTPP1, SORL1, POP7, ETV5, SPDYA, GABRP, NDUFA6, CCNB2, NES, TMEM141, NKG7, IFI16, SHCBP1, HLA-DOB, P2RX7, EIF2AK1, ATP6AP1, GLIPR1

Column: can-24-3023_supplementary_table_4_suppst4.xlsx-S4A-HGNC; can-24-3023_supplementary_table_4_suppst4.xlsx-S4A-HGNC_Unique
Genes (1050): PLSCR4, DDX10, MAN2C1, PNPLA7, ZNF521, H3C7, RPL29, GPI, LRRN3, MICAL3, TAGLN, GPRC5B, TNFRSF10D, KLK1, SDHD, CHST9, LRP11, HMGCS1, HAPLN3, ERCC6L2, RABEP2, ZBTB20, EDN1, LTBP2, NALCN, TSHZ2, GRAMD2A, TMEM213, ITPRIPL1, PHB2, PINLYP, PYGM, PDE11A, PDPN, CPNE3, RAD51AP1, SAA2, BOLA2B, ASGR1, DAB2IP, MUC4, HSD17B7, AQP5, HMGN2, GPT2, RPL3, KANK1, MCM6, CYC1, ARF1, TLR4, HOXA5, C17orf113, TGM5, PLAT, GYPC, DLC1, DERL1, RABIF, ZNF707, ITGA11, KRT6B, GDI1, ABCA10, CRACR2A, COPE, MRPL58, ADAM33, ZFHX4, TGFBR2, RPL10A, RNF145, ZNF623, LAYN, PHLDB1, MATK, BMAL1, SIK3, PSPH, CACNA1C, EIF2AK1, SGK1, C1RL, H2AC19, PTN, PHYHIP, FAT2, CAPN3, CNN1, STMN1, IL11RA, CCDC112, CXCL2, MT1M, MIA, ARID5B, MCAM, PPM1F, TACC3, STARD13, LRRK1, RAG1, ZDHHC2, RPS7, NCALD, HOMER2, TMEM167A, ZMYND15, SCRG1, H2AZ1, KCNK5, ACSL4, PRSS12, RAB5IF, DNAAF9, RASSF4, TNS2, FAM43A, COPA, DOC2A, AZIN2, NUP35, SFRP1, G0S2, RPL13, HOXA7, SPINT2, MRPS34, KIAA1549L, KIF20A, TTYH1, YWHAZ, ASF1B, PIR, ACCS, ROPN1B, H2AC6, MYOM2, LAMTOR2, CLPTM1L, PRKCA, PDIA4, AKAP1, ETS1, KCNC3, MSRA, MYL9, LSP1, ADRB2, IGF1R, C6orf15, RAPGEF1, NTRK2, ZNF706, CHST2, OSR1, STMP1, NCMAP, CX3CL1, ISLR, KIF22, TLR3, ZWINT, AJM1, EREG, NDUFB3, RAB3B, SIRPA, NSD2, H2BC11, UBE2T, TBL2, PNMA8B, RPS4X, CSE1L, GLS, UTRN, SPARCL1, BCR, SYNE1, CEACAM19, SGO1, CYB5R1, CRIM1, SLC39A8, C3, UBE2J2, CELF2, ARL4C, PRR16, MED18, EIF3F, DTNB, TMEM63B, KBTBD8, LAMA1, AKNA, GMPR, LRCOL1, SOSTDC1, RUNX3, COL4A2, PDE1C, SLC25A27, PIWIL4, BACH2, CD40, CSRNP3, TDRP, C8orf88, PTX3, C18orf32, HOXA3, NFIB, MUC19, GNB1, H3-3A, LIF, ZNF728, FKRP, SLC39A14, RPL26, EVA1A, GPM6B, NFRKB, PDXP, CACHD1, TRIP13, RFX1, ITM2C, RCAN1, GRAMD1C, HLA-DOB, GRP, H2AZ2, PIK3C2B, TNFSF12, GPX4, TMEM183A, PDE6B, MAGEA4, HOXA6, ADAMTS10, CYP4F22, CIMAP1B, COX17, RPS23, NEURL3, CAVIN1, ATP6AP1, RHOJ, DGKI, PLB1, SEMA6A, NR3C1, REM1, NUF2, FAU, ATP6AP2, NDUFB2, RPL34, BTF3L4, PGGHG, ANGPTL4, WWTR1, BCL2L10, GLO1, BBOX1, YIPF3, NDUFS6, WDR86, KIF7, STAT5B, ZNF385C, SMC5, VBP1, FOXD1, VGF, POPDC1, ZNF687, GBGT1, PODXL, KCTD14, TSEN34, SPATA18, NKAPD1, CMTM7, NTMT1, APBB1, SAMD5, FZD8, TRIM29, YIPF6, KLHL21, SANBR, NOC3L, CDKN2A, NDUFAF6, RABL6, TRIM37, BEND5, SMIM10, STEAP2, EVA1C, SACS, SLC13A2, FHL3, NDRG2, RAD23B, COX7B, DVL3, GLIPR1, DLG4, ISOC2, FGF10, AKT1S1, SAE1, SLC22A17, H4C8, CCNB1, LAG3, RIMS2, TMEM204, FRZB, CCN6, SCPEP1, DNAJC5, BEGAIN, ARF3, ARL1, AQP1, CHMP2A, MMP7, SPON1, CDKN3, MSRB3, LMOD1, P2RX7, BUB1, RPL41, RIPK3, KIF4A, PRDM1, TDO2, DLGAP5, RPS9, MBOAT7, MKNK1, MPZL2, ID4, MRAS, KIFC1, KRT14, IFI27L2, PCDHB6, OXTR, RNF186, IFI16, PSRC1, CLSTN2, TAGAP, ZNF215, BRIP1, C1QTNF4, MICOS10, ARL8A, RBP7, CFAP144, TMEM232, PSMD11, STAC2, GRAMD2B, PPP3CA, ACOX1, XPO1, ADGRE5, STC2, ISM1, RNF146, CALD1, SEPTIN4, RER1, FIBIN, PFDN6, PTPN22, CDC20, RPL12, H3C10, JAM3, KCNAB1, RUBCNL, SLC25A44, MAD2L1, PPP1R37, MT1X, UBXN1, PGR, C16orf86, RPUSD4, CLDN8, NDUFA6, CAMK1, IRX1, MRPL13, ACTR1B, ARID5A, TCEAL7, TK1, ENTREP1, N4BP2L1, FIRRM, TMEM220, DPYD, B3GLCT, ADSS2, SDC2, RPL32, EGFLAM, CDC42, FAM181B, SYNM, HLF, DARS1, PER2, CDK6, ESPL1, ZEB2, HOXA1, B3GAT1, CNOT6, BROX, RIPOR2, MT2A, RASL12, NTRK3, ICMT, NUP85, USP44, LSS, MPHOSPH9, ZNF469, ANKRD35, ST3GAL6, EEF1B2, ALKAL2, BATF3, CARD6, ACBD4, RAD51D, TMPRSS2, MRPL20, TBC1D20, UBE2M, NXPE3, CHRM3, UGT8, TNF, IKZF4, MXD3, MICU3, EYA2, IL22RA2, CCNF, EIF3D, ABCG2, SLC28A3, KLHL29, NRG1, SCG5, NLRX1, LLGL2, SAA4, MAPKBP1, COL27A1, TTC22, EFNA2, TTK, CIC, YBX3, S100B, CLN3, IGFLR1, NME1, DIXDC1, SORBS1, TARS2, ACTG2, RNF187, RRP36, PAK3, WLS, SNAI2, TPX2, NFATC2, WSB1, HMGCR, CCDC89, CDC45, DYNLT2B, RPS3, FDPS, PALM2AKAP2, MFGE8, APOBEC3C, CRHR1, SAMD4A, KATNAL1, IL27RA, ZNF608, GLIS3, NNMT, ARHGAP11A, LASP1, PPP4C, PABIR2, MAML2, SORL1, TPM1, SLC26A3, SOBP, CCNB1IP1, ARHGAP26, STAT5A, APOL4, TRIM22, DSG3, CERS2, RPH3AL, CEP85, ADAM28, PRG2, LAGE3, CHRNA10, TIMM29, LRCH1, MYO9A, CCDC8, COPZ1, TAF4B, ACADVL, VTN, UBL5, MARCKSL1, INAFM2, CDCA3, PPM1M, CENPF, COASY, TAF1D, LTAP1, POLQ, LYN, LGALS9, NEXN, PNKP, SERPING1, SOD2, APOL3, CXCL3, RNF128, INO80, BIRC5, IER3IP1, TANK, MAP7, CRABP1, RPL6, MAOA, PTPRZ1, SRPX, PRR11, OFD1, MSMO1, TRPV1, TM4SF18, DPY30, HMGN1, KCNJ16, CHD9, RPL21, CNTNAP3B, ARHGEF40, JTB, CA4, C1orf50, TNS1, SLC50A1, LGALS2, SH3D19, HOXA4, MUSTN1, DYNLRB1, TRIM9, NSDHL, CALM3, CXCL13, TWNK, ROR2, EMP1, DOK5, FABP4, SNORC, E2F1, NSG1, TNFSF11, IGF2BP2, ALPL, TONSL, ATP10A, SLC35A2, GPHRA, DDR2, ZNF202, TPRG1L, HYLS1, CRYBG3, PPP2R5A, FANCI, EIF3L, POLR2K, GFPT1, PLEKHH2, C11orf52, RNF150, LAMA2, PROS1, ANKFY1, KIT, H2BC12, IFNAR2, NECAB3, LPP, PDGFRA, NPM2, MED25, ATPSCKMT, MCUR1, LYSMD4, CCNB2, ALB, VLDLR, CCDC82, CENPI, ZNF428, MRPL55, RPL4, AURKB, MRPL41, KRT15, TP53I3, ADAMTS5, COL17A1, DCTPP1, NGFR, SOX8, PPP2R2B, DKK3, RPS5, SLC7A1, CHST3, LOXL4, H4C14, MBP, PLXDC1, TRABD2B, CXCL16, HTR2A, LAMA3, MRPS15, BCAP31, LRP1, TECPR2, GNG7, JCHAIN, TGFB1I1, SCML4, GLT8D2, KNSTRN, ZNF443, INSYN2B, WIF1, LSM4, ICAM4, RGN, FZD1, RPS6KA3, MYLK, ZFAND3, ZNF334, TMEM141, CUX2, PPID, ALPK2, TMED4, ROBO3, ATP1B2, PRF1, EPHX1, PRUNE1, PCDHB4, ESRP1, NEFM, SLFN12L, POU3F1, C1orf35, LIMS2, PGD, SPDYA, ENSA, ANLN, PIGR, HMGCLL1, BCL2L2, BOC, SLC16A12, NKIRAS2, NCAM1, EMILIN3, GPR12, DBNDD2, TMEM216, CLDN11, ASB15, NRXN1, PRELP, KMT2A, RPL5, GPAT2, RAI2, ACADS, FES, RAD1, ATP1A2, NKG7, PPIA, SPHKAP, HM13, DCX, HMMR, ITGA10, UBE2A, RBM7, PLEKHA4, NOC2L, VIM, CRYAB, TMEM106B, GABRP, POLR3K, CAPN11, SHCBP1, EOGT, XCL1, ETV5, COL23A1, FHL1, PEX19, NEK2, CHCHD1, MSANTD4, SHARPIN, KCNE1, KIF2C, FNDC4, ORC6, ZNF660, FNDC3B, CAV2, PCSK7, FCGBP, POP7, TF, SEC61G, ATP6V0A1, C3orf18, KIRREL1, GABRB3, RPA3, RUNX1, RPS13, GNG2, FAM50A, TICRR, GRB14, SLC6A14, EFNB3, CFAP68, CHIC2, KDELR1, CIRBP, FDCSP, CLDN10, TLR2, MELTF, P3H2, NOP53, VPS51, VSTM2L, PLD2, FUT4, ATP6V0B, GLRX2, DMTN, HEY2, FSCN1, GDF9, HPS5, GHDC, TRIM72, CCL4, MRPS7, EIF4EBP3, ADAMTS8, TNFAIP8, CYYR1, GFPT2, TSLIG1, UBE2V2, SPMIP8, CCNA2, PDZD11, FOLR1, RPS25, ATAD3B, DONSON, CCL28, PRR5L, HS3ST4, EDN3, COPG1, RPS27A, SLC16A11, WIPF3, LDLRAP1, SOX10, NTF3, CDCA8, NXF1, RAD54B, ZBTB16, NRDC, TP63, CSRP1, ATP13A4, XDH, SLC4A7, CCND2, MCTP2, NTF4, C11orf91, STAT3, PSMD10, FGFBP1, SLC27A1, UBAP2L, CBX3, FGB, PCDH9, ERICH5, GNB5, DIO2, THYN1, MYH11, KCNH8, MSN, CPSF7, ANTXR1, SPAG5, ZBTB44, ITIH5, CENPU, IL33, CACYBP, DENND2B, LRP6, LAMTOR5, ETV6, FAM162A, PTPN14, GLB1L2, ACTA2, CCL3, PCSK6, AMIGO2, OR2B6, WDR24, AKAP19, AURKAIP1, ECRG4, MTERF3, EFEMP2, CAPS, SLFN12, CENPS, STX6, PLOD2, MAP2K6, SLC52A2, TMEM158, CLCA4, PDE4C, PSMB3, ESCO2, RAB2A, TCF7L1, PRDX1, AASS, OGFRL1, NDN, ABCA5, FERMT2, CSF1, COL8A2, TPM3, EBP, RPL18A, LY75, ATP5IF1, CKMT2, ALDOC, TTN, BDH2, ZIM2, ABCA6, LAMC2, CCDC170, MYBPC1, MORF4L2, XRCC2, CHI3L1, MAGOHB, ABCA8, DENND2C, LYRM9, CHRNA7, SLC5A1, MRTFA, CDC6, DPY19L1, ST8SIA1, ADRA2A, LAMB3, MTBP, RPL22L1, FAM76B, CETN2, TPM2, HSD17B6, AK5, FGF2, SNCA, APCDD1L, C5orf22, CCDC88B, FAM20A, TSEN54, NDUFA1, CTNNB1, ATP5PD, TGM1, CAPN6, FAM199X, ALDOA, HSPB2, ATM, NAALADL1, PODNL1, DDX21, SLFN13, APCDD1, NOSIP, RPL17, PTK2, SLC4A1, ADIPOR1, PCSK1N, RCSD1, NT5E, CTNNBIP1, XCL2, MTFR1, PAFAH1B3, NLE1, UCHL5, LATS2, DTL, TVP23C, TMED6, MCC, FLT3LG, EXTL1, SLC25A37, KCNMB1, RGS2, TFEB, ERMP1, SKA2, LRP5, TSNAX, NES, ZNF853, CAPZB, DMD, LYPLA2, DENND5A, SEMA4A, FAS, ZNF250, TMEM71, PLEKHG2, SRP9, METTL16, FTO, TTC23, PLA2R1, UBE2Z, TOB1, BICD1, LGALS4, RBMS3, TSLP, CHTOP, PALLD, LGR6, BHLHE41, SPC24, ICAM5, ST6GALNAC5, RNPEP, H1-2, SAA1, COX7A1, ASPM, DEPDC1, ACSL5, MLX, YKT6, MAL, CA3, HSPG2, SNF8, TESC, CISD3, SLC2A4, SPRY2, ECT2, PTHLH, NFATC1, HAGH, ELF5

Column: can-24-3023_supplementary_table_4_suppst4.xlsx-S4D-Ensembl; can-24-3023_supplementary_table_4_suppst4.xlsx-S4D-HGNC; can-24-3023_supplementary_table_4_suppst4.xlsx-S4D-HGNC_Unique
Genes (11): SERPINB3, FGB, LTBP1, MLX, IL2RA, PNMT, SCGB1A1, COMP, MAGEA4, FFAR2, VTN

Column: can-24-3023_supplementary_table_4_suppst4.xlsx-S4F-Ensembl
Genes (1697): ALOX5, CHST9, SEPTIN1, FERMT1, ARHGEF28, MFSD8, HAGHL, TYW2, SLC25A37, OXCT2, CMPK1, ETV6, ATP5IF1, COX6A1, BIN1, SLC1A2, VEPH1, CXCL13, GNRH1, PCBP4, AFTPH, RCSD1, MIA3, NEURL3, TSTD1, RAB6A, KLHL13, ATP6V0B, SLC16A1, SLC4A11, NSG1, PCMTD2, CXCL16, DARS1, EVC2, PSEN2, PDE1C, ZMYND15, TAF1D, SERPINB4, IL15RA, SLC16A11, RNF183, MAP3K6, XKR4, JRKL, SLC25A18, TTC7A, STRADA, GPATCH2, SFMBT2, ANP32A, VWDE, PDHX, UBASH3B, NGRN, HBEGF, RPSA, LGALS1, TMPRSS13, H1-1, LRRN2, CD164L2, RPS7, URGCP, NRCAM, PLPP5, ARHGAP19, SNIP1, SRP9, MPHOSPH9, LRRN3, PRR16, TLNRD1, ESRRA, NDUFA7, ZNF202, GPAT2, RNPEP, TPRG1, A2M, PRSS27, ANXA1, MISP, STXBP2, FZD1, CRABP1, TNIP3, VAV2, KANK1, SPATA17, HIKESHI, RBMS2, ZNF776, CACNA1C, RPS25, POU6F1, PODNL1, SYNM, NES, RPL15, RPS6KA4, SLC22A5, ITM2C, BCAT2, PAPSS2, ARL4C, TXNDC16, BPIFB2, CANT1, CP, ARID5A, PACSIN2, TLE3, YJU2, ZFTA, RPL21, RAB3A, EPGN, ODC1, AP1B1, LKAAEAR1, MXI1, TNFAIP8, LLGL2, CASP4, TFF3, PTX3, ACBD4, TUBB6, ACADL, CCDC9, GRIN2B, H2BC4, VGLL4, WDR74, CNTNAP3B, HSPB1, PCMT1, SPATA24, GNG7, COG1, ECSIT, ZNF443, NTF4, CA13, TCF7L2, IMPDH2, PLPP3, TMEM106B, KRT81, PES1, GBP2, RIN3, SRPK2, SATB2, PADI2, SQLE, P3H2, MAK, RPL13, CX3CL1, H2BK1, TMED7, DOK1, RAD23B, PGC, TRIM29, ABAT, MZT2A, RNF139, LSP1, WASF3, ATL1, PCK2, PKP1, GOT2, TUBA3D, METTL2A, ECM1, FBLIM1, RPL14, CEP295, SYT8, PTPN22, ST6GAL1, LSS, TRIM17, WWC1, NBPF9, PLXDC1, PLIN5, TPM1, ZNF92, IL18, ANTKMT, SLC25A27, SREBF1, GRTP1, GRB14, KHDRBS3, NR2F6, RTL10, EDN1, SERPINB3, GGA2, MRTO4, ELP2, SAR1B, B4GALNT4, SERPINE2, PQBP1, FLNA, ACADVL, TLE2, MAL, SOS2, SNAI1, AASDHPPT, RPS9, ZNF217, HCAR2, ANKRD65, CYP7B1, ERICH5, CDKL5, PLAGL1, CHI3L2, ACAA2, CDC14B, UBE2H, GPM6B, LRP5, PRICKLE1, C1orf53, NAB1, EIF2AK3, MAPK8IP2, CYP51A1, RCAN1, MAP7, ABHD3, MYLK, ROPN1L, AIFM3, HIRA, CAPN9, PHGDH, FAU, PLOD2, LRP6, LGALS3BP, SLC25A24, EVL, DNAJB4, SLC5A6, SMIM14, CBFA2T3, TNFSF15, CYB561, SYT13, YIPF6, ADRB2, CXXC5, SUN2, MAPKAPK3, IRX1, ADAMTS8, LY6K, ARMCX3, CXCL3, PFKP, INSYN2B, TMEM158, AMOTL1, BATF3, COX7A1, PHKG2, PRSS12, KDM5B, SLC2A4, EPB41L3, PWWP2A, PLEKHB2, RIMS3, SSPN, QARS1, LRCH3, CDH3, NEK2, GFPT1, PXDC1, RNF214, CREB5, TLR2, CBL, TFF1, H1-2, SLPI, MUC15, SLC39A8, POLR3K, FDCSP, SAMD9, DUSP7, SPART, ZBTB44, ZNF609, TAGLN, ATP6AP1, PTPN2, NUP35, PET100, VDR, MSMO1, SCN1B, TMEM220, APLF, RNF146, SLC5A1, GLCE, CCDC74A, SLC2A1, PPP1R13L, KRT7, ST6GALNAC5, STBD1, CMTM7, CFLAR, TGFA, RNF186, RGS2, CCL17, MUC4, ROPN1B, LRIG3, DCPH1, TRNP1, KIFC3, SMCO4, PRG2, MED13L, ALB, SH3RF2, CYP39A1, PALM2AKAP2, SMG8, NOD1, SPHK1, CFTR, SEC62, KLHL29, EPHX3, RNF217, MRE11, WIF1, PITPNB, RPS5, ARL8A, C1QL2, MBD6, CELSR1, KIF7, ISOC1, TMEM135, OSR1, PLA2G4A, PIK3C2G, IFI27L2, BEGAIN, PARD6B, UEVLD, CYB5R1, ST3GAL6, OCLN, JPH2, NUCB2, B3GALNT2, ICAM5, ZNF334, SLC19A2, GNL1, MBOAT7, CERS6, BBOF1, COASY, FGFR3, NOB1, TGM1, PUS3, ALG8, COX7A2, PTCHD1, IARS2, BCL2, SCGB1A1, KRT23, BEND5, BTG3, APBA1, TRABD2B, ITPRIPL1, GATA3, HVCN1, TMEM14A, MICOS10, MXD1, PSAP, ECHDC3, SLC26A3, COX17, AVL9, SSR1, ALKAL2, MED25, CDHR3, CSTF1, TMEM123, GLUL, FAM76B, HPN, CRNKL1, PINLYP, SLC27A5, SLFN12, NUAK2, NOSIP, LY75, FKBP3, MACO1, RPL29, RAB40C, PYDC1, PLEKHF1, RPS19, PABIR2, FNDC3B, RASAL2, AKAP17A, MESD, ZMYND8, TULP4, ZNF75A, RBM7, CAVIN3, MRPL41, SAA4, ETV1, WDR91, KLHL21, ASPNAT, ATP11B, SEMA3F, TOR2A, FOXO4, XRCC2, RAP1GAP2, PLTP, CFAP20DC, SPEF2, PRSS23, PINX1, SLC2A9, HOXA4, PPP2R5B, TESMIN, RPS3A, TLR1, MAD2L1BP, SMC5, ZNF511, SIAH2, FGF11, PDIA3, FHL3, E4F1, TARS2, TNNI2, HAPLN3, ACSL4, TTC23, FSCN1, ATG16L2, DGKI, KCNMB3, TNRC6C, NTRK2, NME4, RPL7A, TCTN1, BMAL2, PROM1, RARRES1, PAK3, UGCG, PRUNE1, ZAP70, NAA60, PRIMA1, DCTN2, RHBDL3, EREG, FBXO32, CHN1, ARID5B, EVA1A, SCPEP1, RPL6, KIAA1671, H2BC12, RAD9A, SOX10, GYPC, EZR, MSRB3, SPNS2, CDC42EP1, AKR1B15, SERPING1, C16orf86, POLR2L, MET, KDELR1, AIF1L, FAM20B, ZNF627, CAV2, HMBS, ABHD16A, SLC43A3, CCDC82, SEMA3B, KLF5, LAMTOR2, MSN, MYBPC1, PKIB, TNS4, ATP6AP2, TNFRSF19, INSIG1, ZNF503, NAXD, UBC, CRISP3, CYTH2, NF2, ZPR1, NIPA1, ELOB, ADAM28, LONRF2, DENND2C, NCK2, CD2AP, ZBTB10, GRAMD1C, NFRKB, SLC44A4, ETV4, COXFA4, SYNGR1, GLRB, THADA, IZUMO4, RET, CHCHD1, PPP1R37, TGFBR2, BHLHE41, KCNMB1, SLC1A1, CLDN1, PCBD2, GLB1L2, BZW1, CXCL6, GPX7, CD58, RPL19, AAR2, ANKFY1, RPL3, SP6, SUGCT, TPRN, NRG1, LXN, SMG7, DPH2, C20orf204, AKNA, ARF3, MCRIP2, AP3S2, MRPS34, AKR1E2, FERMT2, HSD17B7, EME2, CXCL1, GPHRA, TMED8, PHB2, ZNF587B, APBB1, SAA2, CSGALNACT1, EIF2AK1, BID, RPS6KA3, AMZ1, TIMM10B, DCPS, FAS, KIAA0319L, NGFR, PPL, CALD1, EEIG1, ATM, ARHGEF40, RPS13, PPM1J, KLK5, DSC3, ARL10, CHST2, TBC1D10C, SLC6A14, CD247, TMEM150C, PALMD, GAL3ST4, SF3B3, OXER1, YBX1, BHLHE40, RPN1, IL34, YIPF3, FMNL2, TXNDC11, HOXA3, MUC1, TAF4B, RAP1GDS1, CEP95, RPS3, KCNE1, ALDH1A3, C20orf96, LOXL4, TBC1D9, BCL10, PPA1, CCDC78, TGM5, PYGM, FAM181B, VEGFA, GLTP, ZNF675, ACBD6, CPA4, MAGOHB, AKAP19, SPTY2D1, MSANTD4, TNRC6B, HPDL, PFKFB3, FGD6, SGK1, C8orf58, WDR13, TMEM181, PDGFRA, ARL6IP1, ASB15, GDPD1, NICOL1, KRT14, MSRA, RPL8, MTA2, ITGB1, YAP1, DMXL2, B3GAT1, C12orf60, FAT2, GPBP1, RNF103, MZB1, ACSL5, DYNLL2, TCF7L1, CD7, ANXA8, POLH, USP34, KCTD14, CDK6, SLTM, SYT1, PDE9A, GPR87, OS9, MTHFR, SS18L1, WLS, GRAMD2A, PTPN14, UBTD1, MANEA, RAB11FIP1, NCSTN, RIPOR2, EIF3L, ZFAND2B, ATG2A, CTSV, INPP5D, ITGBL1, SMO, KCNN4, PRR15, ASH2L, AKAP5, GRB2, DOK7, TCN2, PPP2R5A, COL17A1, GRAP2, FECH, BMPR1B, IRX2, BASP1, NCOA7, FGG, TPBG, KCNK5, RBP4, MID1, TRPV6, IL17RB, TTC5, LOC441239, MBD3, P4HA2, MAGEA4, SRSF8, LYSMD4, COPA, POU3F1, RETREG1, MRPS23, USP44, SACS, NKAPL, NECAB3, RPL26, MFSD2A, CBY1, HNRNPU, PLEKHA4, MDM2, ZNF281, MCAM, CRYBG3, LTBP2, NRIP1, BUD13, ZMAT3, PDCD11, SPMIP8, KCNMB4, RPL22L1, MPHOSPH6, SLC25A3, TGFB1I1, PRNP, CCND1, HLA-DOB, C10orf90, TSLP, TIMM8B, RPS4X, CCNA1, POU2F1, UGT8, NOL12, LHPP, TCEAL7, ANTXR1, HOXA1, XCL2, HOXA7, LRP4, ODR4, XDH, CFAP68, ARHGAP39, STEAP3, ARRDC3, TMPRSS2, MCTP2, SLC13A2, TIGD2, RAB31, STX19, PTPRZ1, ZNF608, TSPAN13, STK11, TENT5B, WNT6, CARD6, IFI16, MALL, C6orf141, DLG2, CD69, DOCK8, PIK3CD, RIN2, CYRIA, TM2D2, NEFM, H3C1, WNK2, PPP1R14C, TM4SF18, GMNN, FAM20C, RACK1, VPS51, CLDN10, RPL11, TMPRSS12, TCEAL3, RRAS2, TF, RNF115, ABHD2, UBL5, P4HTM, EPHB6, ARC, ROM1, MORF4L2, APCDD1L, CASP1, HAAO, SLC18B1, INSYN2A, CADM2, NDUFA2, TPM2, PHYHIP, SLC1A3, ATP13A4, VIM, GTSF1, ADGRL3, IER3IP1, PTP4A2, PNMA8B, EEF1B2, RPL17, USP35, OSBPL3, TAF7, CELF2, GLS, PIEZO2, IL17RC, B3GNT5, CLGN, MAPK9, GALNT5, YBX3, MST1R, GPRC5A, NTN4, SUCO, LBH, BRI3BP, CREB3, MPZL2, SBF1, DCAF10, AMIGO2, CNN1, DSG3, PNKP, LGALS2, PPP1R14A, CWC15, SPOPL, GPR161, MELTF, ARSJ, ZBTB16, DEFB1, SLC26A11, MYL9, DIO2, IL22RA2, NIPAL3, EXTL3, NBPF1, AAGAB, KCNG1, GSPT1, NR1H2, NRXN1, PLB1, KBTBD7, CRHR1, DYNLT3, WDR75, TRIM2, ADSL, VMO1, DNAJC17, ABCC5, KRT5, KRT79, TANK, TRIM37, LRRC56, KRT17, THYN1, HSH2D, EFHD2, AQP5, GABRE, CSRP1, TDRP, PTCH1, TBC1D5, F11R, SAMD4A, CLDN8, ST8SIA1, MRTFA, C3orf52, ZW10, EEF1A2, SYAP1, WFS1, COTL1, TRIOBP, APOBEC3C, TTYH1, ENSA, MISP3, PAWR, FLT3LG, HOXB8, RUNX3, CIST1, FDX1, S100A9, GPRC5B, WASF1, SERINC1, CTSC, ZNF878, LAYN, SLC50A1, MAP2, FUCA1, LYN, ETS1, SLC35E2B, IL6ST, MAML2, NOCT, TP53I3, MACIR, GRAMD2B, PIGQ, C5orf46, TMED4, HSPA5, C22orf39, EOLA1, IGF2BP2, CPEB1, SPDYA, TMPRSS11E, TMEM41B, TMED10, SPON1, LIF, STOML1, KCNE4, GLP1R, HSPB2, RGN, AK6, STAT5A, PYGB, CAPN11, PPM1F, CHRM3, FST, SERPINB5, DCAF8, TEKT5, CCDC71L, MEIS2, RASGEF1B, SLC39A14, STRBP, RAB2A, GRP, ACTR1B, GNG2, RASL10A, ADIPOR1, ROBO3, PRXL2C, SPAG17, PAIP2, EPS15L1, TUBA4A, FMN1, EED, RAPGEF1, DHRSX, LGALS4, HS3ST1, MACROH2A1, NAALADL1, NLE1, RBM23, DDR2, TUFT1, FN3K, HAUS4, FBXO17, CTNNB1, TPM3, ATP5MG, KLK8, MYBBP1A, SDHD, NACC1, PRRT2, GBGT1, RNF145, DPYD, SELENOS, POTEI, DRC10, RNF175, SVIL, PI3, CEP57, UGP2, SLC25A44, ATG12, ADGRD2, TLK2, SLC16A12, CLCA4, ACSM3, MAP3K5, EFR3B, YPEL2, GPER1, BCL9, C15orf62, MICALL1, HMGCS2, PALS2, EML3, SNORC, MKNK2, LPGAT1, PHF5A, SPRY2, ADGRF1, KRT15, GABRP, RAB22A, H2BC5, SHC4, LMO4, ZNF521, RPL34, GRINA, BCR, RPL10A, BOC, RGMA, WWC3, NDUFB4, CCNB1IP1, LUZP2, CABIN1, MAP2K6, KCNC3, SVOPL, SLC9A7, FHOD3, SLC34A2, DRC8, MIA, TTC32, ZNF532, ARTN, ACOT4, TMOD1, TNFRSF10A, TNS1, PAFAH1B3, QTMAN, SLC27A3, SMG9, CEP250, PDIA4, THOC5, CEP164, COMMD6, BRIP1, ZNF462, LEF1, ARL2, TGIF1, GNS, TMBIM1, IL17B, CSRP2, AK5, NALCN, BRINP1, HINFP, PRDM1, TRMT1, ALPL, BCL3, EI24, MAPKBP1, MEIOC, VSNL1, GJB3, CA3, ZFX, BMP1, INTS6L, MTRF1, TAGAP, RPL5, SYCE1L, NDRG2, MICALL2, TWNK, RASGEF1C, FGF1, FNDC4, CYTIP, ESCO1, S100B, NABP1, DBP, COL8A2, CCNF, KBTBD3, STUB1, NCALD, SLFN13, FNBP1, TLE4, IL12RB1, AEN, DENND2B, COX6C, TINAGL1, PIERCE1, PDZK1IP1, TESC, FBLN5, RPL35, RGS6, MFGE8, HPS5, ATP6V0C, PLXDC2, CNTNAP3, STARD10, HOXA6, CTSW, SFRP1, RHBDD1, HSD17B2, EGFR, SEMA6A, HDAC11, NDN, FKBP4, C6orf15, FAM171A1, GASK1B, DUSP2, CSRNP3, SELENOI, BDKRB2, PIWIL4, TRDMT1, TUT1, ZNF728, SGCE, FAM162A, ENPP4, PNRC1, SAR1A, MICAL3, PPP1CB, ZSWIM4, RAG1, VNN1, TCEA3, ENO1, RABEP2, PDE11A, BBOX1, MGME1, EFS, ABHD17C, LETM1, HTR2A, LY6D, VPS26B, TACO1, MME, H3-7, TBC1D14, PRR36, DNASE1, GAREM1, SMPD4, ECT2, NUMA1, ANO7, ADPGK, ADGRE5, IFT22, CLCN4, CAPRIN1, SCRG1, MYO1F, CCDC112, BAG1, UCK2, NMT2, SLC27A1, TSNAX, PELI1, AJM1, UNKL, DMD, HOXA9, SLC28A3, ANKRD35, VPS11, BICDL1, SCG5, FDXR, MAML1, H4C8, TOMM20L, TRIM36, FOLR1, HSD17B6, RAB26, FUOM, VGLL1, ZNF814, MZT2B, ETHE1, GDF15, S100A2, LRRK1, ZG16B, SNCA, TGFB2, CCDC8, BCAS1, PSKH1, CPEB4, SMAGP, KCNQ4, NDUFAF6, CORO1A, DLK1, FITM1, CHI3L1, ECRG4, EDEM3, NDUFA13, LONRF3, RASAL3, CCDC88C, CHRNA7, TPT1, NCMAP, RASSF4, TMT1A, KDM4D, CELSR2, KLK10, INAFM2, PRKCA, MMP7, SLC25A22, UBAP2L, MYH3, SMPD3, EDN3, ARL1, ACTG2, DIXDC1, ATG7, S100A7, SNCG, ZNF440, CHIC2, SAMD5, PICK1, ETV5, PRKCH, WWTR1, NCAM1, MAP4K3, VSIR, CD40, NFIB, TMTC4, LIMK2, FRZB, RPS8, MARVELD2, COPB2, SLC2A4RG, MINDY1, CALML3, ARHGAP26, DCAF7, CRYAB, SLC27A2, EMILIN3, EYA2, ITK, XPNPEP1, CD46, LCK, LCN2, COX6B2, RASSF9, GSC, MAF, RINL, ELF3, FSIP1, FGB, ZBTB41, NKAPD1, COL2A1, PLEKHM1, UBE2I, KCNH8, UBE2E3, SUPT4H1, PLD2, SNAI2, PCDH10, NXN, PSAT1, RAD51AP2, ZKSCAN1, KYNU, KLK7, LPCAT2, CCND2, AMN, DTNB, H2BC21, RNF26, GAS6, CRTC3, ST6GALNAC2, RRAD, DAB2IP, SYTL4, LINGO1, NUDT16L1, RHBDL1, DDX18, DDX50, TRIM22, FAT1, FAM78B, BCAS4, RPL12, MEGF9, AGR2, DAXX, HMG20B, GATM, SRM, PCDH9, MYOM1, SMIM10L2A, REXO2, NHSL1, PPP1R1A, RPL18A, GPR37L1, ZNF300, SORL1, ARID4B, RCC1, UBE2E2, FUT3, LANCL3, PBX1, GINS2, SC5D, COL9A3, ANGPTL4, CLUH, PPP1R1B, CXCL2, KHDC4, BDH2, C11orf91, RABIF, AP2A1, POU2F3, ULBP3, FLYWCH2, ARV1, SIRPA, EIF3F, CEP131, EN1, MAFB, TNNT2, COX20, CANX, EIF3D, MGRN1, ERH, ROGDI, SLC41A3, CALHM6, RAB11FIP3, TMBIM6, PALLD, RDX, DOK5, TTC22, CA6, TAX1BP3, GAS2L1, NCCRP1, SHC1, SERPINA6, CEP85, ARL4A, TPPP3, ENTPD5, FGFBP1, ZNF677, BKGD, CYB5R3, HAGH, C3, RPS27A, SMIM29, USB1, CCDC9B, FAHD2A, SH3D19, NSD3, WDR86, RPL10, ALMS1, CARD9, ISLR, SUCLG1, MAPK4, TMEM63B, FUT8, PRXL2B, C13orf46, FGF2, LOC400499, RRAGD, BPGM, NANOS1, CUTC, FYRD1, WNT10A, NR3C1, FUT4, ADORA2B, GSTA1, NIP7, SOX12, RER1, GREB1L, SAA1, ASS1, RPL4, CELF5, SQSTM1, ALS2CL, CHD9NB, TJP3, LRRC37A3, ANKRD36C, SBSPON, TIMM17A, EEF1G, NNMT, GOLGA2, STAC, DUSP22, FLVCR1, PIGT, SFT2D2, NPM2, RAMACL, ECI1, EGFLAM, TMCO1, DDX21, KRT16, H2AX, GPR12, GJB7, SEPTIN4, ACTA2, RNF149, ZFAND3, DDX10, KRT6B, SUB1, NLRX1, PCDHB4, BIRC2, ARID3A, MAGED1, TENT4B, MEF2D, C17orf58, KBTBD6, CFAP144, DKK3, S100A13, C5AR2, CIB3, LAMB3, SLC39A6, ADPRH, SLC26A4, WWP1, GLIPR2, ZNF587, AGBL4, CLDN11, LGALS7B, IL17RE, TBL2, ELF5, RAB8A, SMIM22, EOGT, CHCHD10, ZNF91, RBPMS, CHAD, FAM174A, KIT, DENND1B, FRAT2, KLK6, ANO6, APCDD1, PTN, JPT2, C18orf32, H2AJ, TMEM71, BCL11A, CD180, TMEM218, ABLIM1, BCL2L2, UBXN1, ADGRE2, BAG4, SELENOT, FOXJ1, GABRB3, SORD, SOX11, PDLIM1, BTG2, PGF, EIF3G, KCTD9, LSM14B, EPCAM, BACH2, ID4, SOX8, P4HA3, CNN3, RPL32, SNRNP25, TMCO4, CDKN1B, HYCC1, STAT5B, SHMT1, PRKX, CDCA7, GSN, CFAP126, KLK1, CHST3, KIAA1549L, HS3ST4, SNX24, NAT1, RPUSD4, SOSTDC1, IFNAR2, FAM43A, DNAJA4, DNAJC25, ARVCF, CAVIN1, ATP10A, MYH11, HOXA5, EXOC2, WNT5A, JTB, RGS9, CERS2, VWA5A, SLC15A1, MRAS, KAT6B, CUX2, C1QTNF4, TENM2, NIBAN1, STAC2, SRSF1, FAM13A, KIF22, H2BC3, FOXQ1, RALGPS2, APOL4, RASIP1, USP28, RNF150, RALGAPA2, SMOC2, CCND3, ZNF552, DTD1, PLS3, EHF, MRPS30, CCN6, MT1X, RO60, SPHKAP, LAMA1, ARHGEF4, NFYA, STUM, SULT1C4, MUC16, SCN2A
